Gene lists read by software from the paper's tables and supplementary files (Rummagene). Names were converted to human gene symbols, whatever the organism studied; row order is not kept.

Genes (62): RAB9A, PNRC2, CD163L1, CCDC166, PDGFRL, LCE2C, DOCK11, MRPL33, MAP1B, HOXD13, PCCB, HIBADH, TNFRSF18, PYURF, S1PR1, IFITM1, FGF22, USP1, GIMAP4, TXNDC12, STK17B, DSC1, TRPM3, CASS4, OR8H3, POU1F1, FSTL1, TRUB1, LCE1B, LIPA, RAB11A, ECI1, OR14A16, DIPK1A, ZPLD1, UGCG, OR5B3, LSM4, ARMC9, KCNK12, PLXDC2, CLIC1, KLHL5, COMMD7, IFIT1, GPR84, CTSK, SNRPD2, KRCC1, VMO1, ZNF770, MMP10, OR2L5, CPT2, H3C11, H4C3, MACROH2A2, HRC, SH3D19, OR2M5, IFIT5, BLOC1S4
Column: cddis2017379x4.xlsx-Comparison_1_Genelist-Unnamed_5
Caption: Click here for additional data file

Genes (138): ZBTB7A, FLT3LG, SP100, SIX3, CREB3L1, MAGEB3, TAPBP, PPP1R13L, PPP1R11, SRCAP, FGFRL1, PRMT2IP, TAP1, TPM2, UBALD1, CNNM1, CCDC97, TBX1, NHERF1, BACH1, MAP3K11, AGPAT1, MTF1, TMEM63B, CS, CNOT3, SYDE1, CTXN1, TRAPPC14, TXN2, NR1D1, UBIAD1, RRP9, EXT1, SF3B4, BRD4, TSKU, RPP25, SKI, MLXIP, PSMD3, NAB2, HCFC1, FBRS, CHERP, RELA, DUSP7, NFIX, ATXN2L, NCDN, RAD9A, OR2L3, MTSS2, KLF16, DCAKD, ADAMTSL5, CAMTA2, ATN1, FOXJ2, SIPA1L3, ZNF281, GNB3, ZDHHC18, GLI2, F8A1, BMPR2, VGLL3, ANGPTL2, ID2, TPP1, ATP1A3, ASB6, ZYX, SELENON, CRTC2, NACA, FZD1, CTSA, ZMIZ1, OR10H2, SMAD7, KIF18B, STS, CD68, NFIC, GPR3, SETD1B, CSF1, SF3A1, PRR12, ATAT1, ZFP36L2, CPSF7, SMAGP, UBA7, VGF, PCGF2, RPAP1, DLX6, PRR22, NUMBL, EFHD2, SRF, CTDNEP1, NPIPB15, FOSL1, GATA2, SH3BGRL3, MT-ND6, PLEKHG2, BRPF3, PPARGC1B, TAGLN2, NLRC5, SLC35A4, ZNF592, PML, AADAT, PATL1, WIPF2, GAS2L1, NABP2, NACC1, MBD6, BOP1, RBPMS2, REXO1, NALF2, KMT2D, GRHL3, IL18BP, COBLL1, PXN, CDC42EP1, LRRC41, NUP214, SP2, RIPOR1
Column: cddis2017379x4.xlsx-Comparison_1_Genelist-Unnamed_13
Caption: Click here for additional data file

Genes (271): RIOX1, PXMP4, MAGED2, SPRED1, CER1, MAP2K6, HPSE2, DDAH1, CLDN17, SDC2, PLAUR, SEMA6A, ABCD3, NRROS, DCBLD2, HAPLN1, SLC7A2, UGCG, TMEM158, FRRS1, ZC3H13, DSC1, CRABP2, PDGFRL, EBI3, ZDHHC2, MME, FJX1, CASZ1, NEO1, PTH2, EBF2, MYOF, NEFL, PIM1, SLC7A3, PTBP2, GPRIN3, LRIG2, RBPMS, LHX8, GLUL, HLA-B, LGR4, FSCN1, BDP1, GBE1, CLDN8, RFXAP, FGF18, NBEA, CNNM1, MLLT11, GPC6, MEST, TRPC4, SVIL, PTPRD, RPS6KA6, ANK3, TIGD2, SOCS3, CASP4, PDE1A, EYA4, ASXL3, IER3, CPA2, S1PR1, TRIM9, DLX5, CPSF3, PCID2, MAML2, CNN1, NEFH, FOXL2, SLC7A1, DSC2, NRK, DNAJC3, ARID3A, CPNE8, FGF20, SCN9A, FIGN, NFKBIZ, IGF2BP1, MARCHF4, SLC25A24, IL1RAPL2, SH2D4A, SLC44A1, ESRRG, SLIT2, MSX1, ARHGAP28, JAG1, SOX4, PCYT1B, TANC1, TRIM71, TES, SHISA3, UACA, L3MBTL4, NAALAD2, FIBIN, FLNC, DPYD, PLAG1, MAP2, SIX1, FNBP1L, CTSK, TRPM3, GLYR1, EMP1, LATS2, PAX2, FGF21, DLX6, FREM2, VEPH1, ZFP69, EVA1B, TLX3, CCR1, GAREM1, LIN28B, PXN, LMO4, KLHL14, EEIG2, BCAS2, MMP8, COL6A3, WDR77, MAP7D2, PSMA5, CARD16, SIX3, VCAN, CCDC71L, FZD2, CA14, PAN3, EPAS1, RAP2A, KIRREL1, PDGFD, NUFIP1, PALLD, PDLIM5, HES1, CCDC178, KLHL5, JMJD1C, DNM1, OTOA, CEMIP2, MAB21L1, SLC8A1, EPHA3, PCM1, ZPLD1, NUAK2, KXD1, GPR84, GRIK1, TIMP3, MTUS1, MOV10, TMEM47, LAMA1, DIS3, TRIML2, RFC3, SNCA, NEBL, ASS1, PTGFRN, SYT1, BCL6, COLEC12, STK17B, SH3BP4, SHOX2, ALX1, ZDHHC21, BCL2, CD248, ERRFI1, VCL, IFITM1, CDC50B, B3GALT1, MEF2C, L1TD1, WASF3, PSD3, TP53INP1, VGF, ABCA1, GFY, NID2, HDAC9, TRPS1, BAIAP2L1, PTX3, SORT1, F2RL2, ZFHX4, CXXC4, CDH2, THBS1, ATP6V0D2, LARP6, GTF2B, TGFB2, ZNF320, CACNA1C, RALGPS2, MAB21L2, ZNF516, NIPAL4, RCAN1, GDF15, RPAP2, NDNF, FILIP1L, MUC15, FADS2, INA, CCN2, CPED1, PWWP3B, MBNL3, EDIL3, ZNF845, UCHL1, MAML3, SLF2, TM4SF1, ME1, VMO1, POSTN, PLOD2, CNN3, FOXC1, TMEM126B, ZNF644, RGS16, NLRC5, MAGI3, NES, RCBTB2, PROB1, EPB41L3, GCNT4, PI15, SOX9, LRRC8B, IGF1R, KANK4, PRMT6, INPP4B, LRRTM4, FLNA, CALD1, ANO3
Column: cddis2017379x4.xlsx-Comparison_2_Genelist-Unnamed_5
Caption: Click here for additional data file

Genes (236): SFMBT2, EPHA6, LRATD2, CHMP4C, TYRP1, SACK1H, LURAP1L, KITLG, INHBA, ACSL1, ANXA1, ARNT2, ASPHD2, LARGE2, ESAM, PFKP, ALPL, FDX1, AHCY, PDLIM1, DLX3, TMEM65, SATB2, PRPS2, PLPP2, ROR1, TAGLN2, TBC1D30, CYP2S1, SYN2, CFAP47, CRYBG3, SMAGP, TMEFF2, SLC27A2, SERPINB8, NFE2L3, ITPR3, LRRK1, PPARG, PTCHD4, ZNF704, PAPSS2, MCOLN3, NKX2-5, SLC4A11, ANKH, DIAPH2, DOC2B, CD70, LSAMP, GUCY1B1, SEPTIN3, STK32B, CACHD1, TLE1, FOXF2, UBASH3B, TNFRSF10D, TWIST2, SOSTDC1, MMP10, SIRT1, HPSE, GNAI1, HS6ST2, CBLN2, MLKL, RUNX3, TLE2, ANKRD34B, FILIP1, ZBTB41, SATB1, BMAL2, ZYG11A, MOCOS, ANKRD13B, MMP16, AK4, PCDH18, GABRQ, RAB27A, GNAL, ZNF804A, DOCK5, GLDC, ADGRG6, ARHGAP26, TDO2, ATP10A, CITED2, SEMA3D, RNF24, EEF1A2, MMP3, FRRS1L, RTTN, COL11A1, PRKCA, SGMS2, NIPAL2, RASSF2, SSH3, CADM2, TTPA, SLC9A7, VEGFC, JAK1, NLGN1, PIERCE2, PRKD1, GLYATL2, VGLL3, GPC4, CACNB4, MTMR11, KDELR3, MYO5A, SLC1A1, UNC13C, PAPPA, PRKCB, APOBEC3D, CHST15, UBE2Q2, PCDH10, AGPAT3, SAMHD1, WIF1, DENND1B, POU1F1, KHDRBS3, ISOC1, MID1, FGF10, MYO6, WLS, HTR1F, TSPAN9, PPP2R2C, SLC24A4, PLK2, ARHGAP20, NTN1, TDRD7, KIF26B, ITGA6, RMDN2, TNFRSF21, MMP12, ZDHHC23, ANGPT1, TTLL7, NAV1, LAMC3, SYCP2, SMYD3, NFIB, DNAJC12, TMEM26, ARID5B, HERC5, MMP1, CDC50A, TTC39C, CXCL16, KAT2B, GABBR2, CTH, BARX1, SHTN1, CHST6, RALYL, KCNH3, CPT1A, TFCP2L1, LPXN, CARMIL1, CACNA1H, SLC10A4, DENND11, GALNT17, GRID1, MCOLN2, TDRD3, IGFBP4, STAMBPL1, FBN1, NPTX2, SLC4A4, MRAP2, LRRCC1, C1QL4, GLRB, CTNNA3, EOMES, UBXN2B, DNAJC6, SEMA3C, PRNP, LRRC7, CHD5, TMX4, HIVEP2, TRIM58, SOST, HIPK2, DPYSL3, COL12A1, SDK2, ABLIM1, SNX16, PLCE1, ARRDC4, SH3RF3, DOK6, SYT17, GPR137B, FERMT1, DKK2, MNS1, BACE2, ECEL1, MAP9, HSF2, STOX1, ANKMY2, HERC6, ASPM, GLB1L2, NFATC1, TBR1, CA13, NNT, CPEB2
Column: cddis2017379x4.xlsx-Comparison_2_Genelist-Unnamed_13
Caption: Click here for additional data file

Genes (254): NLRC5, PBX1, FIGN, MAB21L2, MSX1, L3MBTL4, TGFB2, PDLIM5, PIM1, SLC5A12, RIOX1, MAB21L1, MUC15, TMEM47, PXMP4, EPHA3, GBP3, CDH10, CDC50B, FIBIN, ACTA2, CPA2, PWWP3B, MARCHF4, MAP7D2, WARS1, RPS6KA6, GRIK1, HPSE2, MYOF, UNC5C, PDE1A, ATP11B, PSMB9, DLG1, VGF, FREM2, SLC7A2, PARP14, FOXG1, HLA-A, EPHA7, TRIM71, FGF20, DTX3L, IL1RAPL2, ANK3, ARHGAP28, NR2E1, ZPLD1, CRABP2, CACNA1C, PDGFD, HOXB9, DLX6, NBEA, PXN, SIX3, TRIML2, GLUL, NMI, SHISA3, FOXL2, IFIT3, ZFHX4, OTOA, LIN28B, SNCA, PDGFRL, SLC7A3, CALD1, HOXD9, DLX5, INPP4B, PTH2, NEFH, SOCS3, EEIG2, PRTG, FAR2, WASF3, ALX1, RGS16, CCN2, PARP9, SLC7A1, IFITM1, CASP4, KLHL14, ESRRG, LHX8, CDH2, KXD1, LGR4, DDAH1, TMT1B, MBNL3, ANO3, B3GALT1, CXXC4, TP53INP1, ZFP69, COL6A3, GAREM1, NES, VCAN, CNNM1, KIRREL1, SHOX2, TM4SF1, NEO1, HDAC9, STAT1, CEMIP2, TMEM158, CD248, CER1, HES1, HLA-C, SEMA6A, EPB41L3, CACNG7, THBS1, LARP6, ARID3A, DIS3, PLAG1, POSTN, CCR1, CSF1, PRMT6, NEFL, RALGPS2, FGF18, VEPH1, SERPINA3, ERAP1, CARD16, FZD2, SYDE1, IGFBP2, BCAS2, NUAK2, PTPRD, TLX3, DNM1, LRRTM4, UCHL1, VSNL1, EYA4, FRRS1, UGCG, TRPS1, TIMP3, TRHDE, PI15, DPYD, ADGRA2, GFY, NRK, EMP1, BHLHE41, TAP1, EBF2, CLDN8, F2RL2, LAMA1, CASP1, HOXC8, SDC2, ME1, CNN1, ZDHHC2, FLNA, DNAJC3, IFI35, SEMA6D, SIX1, TRIM9, HAPLN1, NR6A1, GLYR1, PAN3, CPED1, EDIL3, NUFIP1, COLEC12, TMEM126B, SH2D4A, UACA, ADAM19, BOC, CPNE8, ITGA8, MOV10, MAP2K6, MEF2C, SH3BP4, HLA-B, GBP4, SRPX2, FOXC1, BICC1, CCDC97, NIPAL4, MAML3, LMO4, PCDH9, SCN9A, RFXAP, NPIPB6, GCNT4, IGF2BP1, NAALAD2, TANC1, ERRFI1, NID2, RBPMS, SP100, GPRIN3, MMP8, UBA7, SLC44A1, CCDC71L, TRPC4, INA, RBPMS2, GPC6, ZNF516, NUPR1, PAX2, LIF, DDX60, PLAAT4, APOL6, MTUS1, PSMA5, PTBP2, VAV3, LATS2, FADS2, ASS1, KCTD16, PCM1, TBX18, BCL6, MEST, REC8, CCDC178, ASXL3, FLNC, PGPEP1L, ISL1, IGF1R
Column: cddis2017379x4.xlsx-Comparison_3_Genelist-Unnamed_5
Caption: Click here for additional data file

Genes (263): KAT2B, NIPAL2, EOMES, ATP10A, CPT1A, CYP2S1, MMP12, TBR1, ALDOC, SYCP2, MOCOS, DKK2, ASPHD2, ZNF704, GLYATL2, C1QL4, NPPC, PRKCA, FERMT1, TFR2, PCDH17, ARHGAP26, SERINC1, RUNX3, PTCHD4, PAPSS2, SMYD3, HERC5, STOX2, RMDN2, SDK2, IL27RA, ZNF804A, CD70, VDR, NNT, CHST15, ACSL1, MCOLN2, CA12, CYBRD1, SEMA3C, ZBTB41, PRPS2, NFATC1, GNAI1, PYGB, CHMP4C, LURAP1L, NKX2-5, SYT17, WIF1, NLGN1, SLC27A2, BMAL2, TNFRSF21, CTH, MTMR11, ATP8A1, BARX1, GRID1, CACHD1, RTN4RL2, HIVEP2, NETO2, MLKL, PDLIM1, PRNP, MCOLN3, OAT, CHD5, TMEM117, PLCB1, LYN, TMX4, TANK, ITPR2, LAMC3, AHCY, TYRP1, ANTXR1, SOSTDC1, COL11A1, SLC10A4, NAV3, PLPP2, SNX16, CA13, PPP2R2C, SEPTIN3, LPAR3, PRKD1, OSGIN2, ANGPT1, CTNNA3, ARHGAP44, HSF2, HIPK2, TPMT, SLC4A4, MRAP2, LSAMP, FRRS1L, CARMIL1, DOK6, LRATD2, VEGFC, TDO2, SMAGP, HPSE, COL12A1, PRDM16, CRYBG3, IQCK, TDRD3, DNAJC6, GPR137B, GNAL, KCNIP3, ECEL1, FILIP1, DPYSL3, SYN2, MID1, POU1F1, SSH3, PLBD1, STOX1, LARGE2, PLCE1, EPHB2, TMEM51, TMEFF2, SCD5, PAG1, CTSH, VGLL3, KIF26B, LRRK1, MMP3, HOXB13, NAV1, PODXL, ANKRD13B, GALNT16, STEAP1, JAK1, RALYL, DEF6, TTLL7, DPY19L4, GLRB, STAMBPL1, MMP16, MYO5A, PYGL, PCDH10, KCNH3, BACE2, NTN1, SIRT1, STK32B, ANKH, PM20D2, SLC9A7, TWIST2, TAGLN2, TMCO4, PFKP, CHST11, CADM2, MMP1, ITGA6, INHBA, RAB27A, MMP10, ZC3H12C, CBLN2, SKA1, CACNB4, TTC39C, DOC2B, MAP9, TSPAN9, NFE2L3, KDELR3, ZYG11A, NKAIN1, IGFBP4, KITLG, FGF10, STXBP5, RNF24, HTR1F, NEIL3, FOXF2, ARNT2, CFAP263, RIPK2, RASSF2, FDX1, GALNT17, SEMA3D, WLS, LPXN, IRAK4, SLC1A1, SHTN1, MNS1, LRRCC1, PIERCE2, UNC13C, NFIB, ITPR3, GABBR2, CACNA1H, SACK1H, DLX3, DOK4, CPNE3, ANKRD34B, DENND1B, SFMBT2, TMSB4X, UBE2Q2, PAPPA, SLC24A4, DOP1B, UBASH3B, TLE1, LRRC7, ROR1, EEF1A2, ZNF770, TTPA, CFAP47, DOCK5, UBXN2B, SLC4A11, DENND11, TBC1D30, SATB2, ELOVL3, ZDHHC23, PPARG, GLDC, CPEB2, SLC41A2, DNAJC12, EPB41L4B, NPTX2, TMEM65, SOST, SLC47A1, TMEM26, MYO6, CDC25B, CHST6, RTTN, ADGRG6, ALPL, GPC4, KHDRBS3
Column: cddis2017379x4.xlsx-Comparison_3_Genelist-Unnamed_13
Caption: Click here for additional data file

Genes (408): ITPKC, JUP, LINGO3, JUND, INSL3, NPW, TMEM121, CTSD, RND2, CARD9, ETFB, ZNF768, CCDC102A, RAP1GAP2, ZNF574, ZNF282, FZD7, YIF1B, SESN2, PPP2R3B, GNG7, DYRK1B, EFNA2, GALK1, CLCN7, TMEM143, CD99L2, CASTOR2, HIGD2A, NIPSNAP1, COPE, NAA38, IFITM2, MAF1, GPX4, PODNL1, TMUB2, CLEC11A, OGFR, ZDHHC1, ZNF416, PCIF1, PODXL2, C3, PCCB, MPND, TTYH3, CHADL, H2AC25, MKNK2, ACTR1B, CPT2, SUGCT, ZNF428, MARCHF2, RNF181, XBP1, PIAS4, ACADS, C1QL1, CD74, TST, ZNF543, SPACA9, CDT1, RAB40B, PRTN3, VPS39, ELOB, DIPK1B, RADIL, FNDC10, IRF2BP1, EXOSC5, GET3, S100A4, LRRC73, ACO2, TMEM221, TMEM38A, MAP3K3, LIPT2, PROB1, SLC29A4, MIPEP, BHLHA9, GGTLC2, VMAC, TOR1A, DPYSL2, AIP, CDC42EP4, TBX2, CEL, C8orf82, PNRC1, ABHD8, RHOB, SERPINF1, IER2, PLLP, HOXB13, LBX1, CCDC71, GPR88, ORAI1, ADA, SLC27A5, NTN3, INSM2, HSD11B2, AP2M1, CRYL1, KAT5, ISL2, ALKBH4, TGFBR3L, IGFBP6, SCARF2, ZNRD2, RPS15A, KCNH2, SHMT1, MED11, MOCS3, AP4M1, FZD2, ZNHIT2, TRIM21, EEFSEC, ZNF732, DUXA, ZER1, TPGS1, ALOX12B, ZMYND8, ALDH1A1, TGFB1, SPEG, HSF1, CTF1, MTFR1L, IFIT1, RTL6, CA11, TCEA2, FBXL12, PCDHB11, GLIS2, MXRA7, DNAJC30, AHCY, RTN2, SGTA, PARD6G, HES4, LRRC26, ADPRS, NFKBIA, C17orf100, CIB2, MUL1, CRAT, LOC102724197, GSTT1, NMB, RUNDC3A, SIX2, PWWP2B, BOK, VPS37D, TNNC1, APOC1, VHL, CCDC9, PRPF6, UQCC3, GRAP, CD70, BARX1, DKKL1, MYCN, CTDP1, TMEM160, NDUFB11, FADD, MMACHC, NOSIP, DLX3, FOXI3, CITED1, MXRA8, RTBDN, RPUSD2, ETHE1, USP27X, FKBP8, LRRC4B, MED16, PPP4C, HES7, OCA2, PLPPR3, ACBD7, ZMAT5, PTP4A3, TIMM29, CKB, DUOXA2, DHRS13, KRT71, DUSP1, FLYWCH2, TMEM59L, KLF11, MAPK8IP2, PHOSPHO1, TP53, LDLR, TMEM161A, ATP2A3, NDUFB7, H6PD, C1orf122, GDF15, SCX, RSPH9, UBTD1, SLC35D3, PPP1R3D, M1AP, STK11, IP6K1, ZSWIM4, HSD17B8, ZNF274, PPP1R14A, SLC8A2, CSNK1G2, HCN2, GRN, USP22, COL26A1, TIMM17B, ZCCHC24, CDC34, EN2, TMEM185B, KIF17, BLVRB, RBM23, CSRNP1, FMNL1, RCOR2, FURIN, MVP, ECH1, ZNF358, AHNAK2, MYH11, PC, NDE1, HDAC5, HBQ1, NUDT8, BAK1, TJP3, ZNF414, ANKRD16, HTR6, NRARP, CTNNBIP1, PNPLA6, CPTP, SOX4, MID1IP1, REEP6, ARPC1B, CCDC71L, SNX8, AP5S1, NUDT19, TRAP1, SLC38A3, HSD17B14, CEBPA, ZFPM1, BCL10, PTPN9, TNNT1, PINK1, BAD, ZBTB3, ECSIT, HSD3B7, EPOP, LRP5, ZNF843, TICAM1, BLOC1S4, SACK1H, HBM, CORO1B, ZNF653, DBP, NEURL1B, HLA-DRB5, TMEM238, ZNF320, IER5L, FBXO2, GFY, IDH2, FGF5, CRLF1, IGFBP2, NTNG2, CDC42EP5, DRD4, PEBP1, GRWD1, COMP, ECI1, MECR, SEMA6B, ENDOG, BCAS3, LLGL1, SERTAD1, EVA1B, CCR10, SOCS1, H2BC26, PLA2G3, FGF22, HMG20B, RAB40C, SNTA1, CHRM4, CHST12, ZNF771, VASP, MPG, GTF2F1, ZNF296, ZNF385A, HAPLN3, QPCTL, DEAF1, MTX1, RTL8A, CENPH, CFD, SURF1, ECHS1, LKAAEAR1, B3GALT6, MAP2K7, CNTNAP1, HTRA1, USP11, SPATC1L, YIPF3, ZNF530, CLIP3, JADE2, ALKBH7, EXTL1, DUSP9, TIGD5, H4C3, MPST, RAB39B, MRC2, LIAT1, ECEL1, NME3, YIPF2, USP5, SOX18, CAMK2N2, PKN1, IER5, CHST7, PARD6A, ASMTL, NOTUM, KCNN1, IGBP1, GAMT, SHISA3, CAVIN1, LHPP, MYC, SLC1A4, KXD1, R3HDM4, PECR, PLEKHF1, TSPY2, MAP1S, ZNF581, C11orf68, TRAPPC9, NXT1, UBE2M, MAN2B1, PGAP3
Column: cddis2017379x6.xlsx-Comparison_1_Genelist-Unnamed_5; cddis2017379x6.xlsx-Comparison_2_Genelist-Unnamed_5
Caption: Click here for additional data file

Genes (403): AADAT, CFTR, BAZ1A, TMEM33, CASP3, KMT2E, XRN1, OR1J2, PGM2, DNAJC13, SRFBP1, ERBIN, ERGIC2, DICER1, FAM135A, SSX2IP, TMEM263, MAN1A2, OR4D10, UACA, MNAT1, PPID, SF3B1, OR6C74, ASCC3, SKIC3, UTP15, FOXN2, KIF18A, SOS1, CEP162, TRAPPC8, TTLL7, CHD9, BIRC2, CEP78, ZNF658, MKI67, CLOCK, PYROXD1, HSPH1, OR4F17, GABBR1, CENPF, DDX46, ICE2, AKAP11, TAB3, SLC9B1, ZNF148, AKAP9, EXOC5, THOC2, PSME4, BLZF1, PCNX4, OR6A2, BRCC3, DMXL2, ANKRD36B, HSPA4L, ARHGAP42, OR6T1, SCYL2, AGAP6, TTK, KRTAP2-3, HELZ, DEFB4A, INTS6L, NCBP1, TNPO1, GPCPD1, PPWD1, ECT2, NIN, NFAT5, EXOC6, OR1J4, SMC4, OSTN, RGPD4, TAAR8, UTP20, ZBTB11, WDHD1, OR1L4, SAXO6, ZC3H15, RAB11FIP2, GOLGA4, OR4Q3, TRIM51, OR6Y1, FANCI, CLK4, TOPBP1, OR2J2, SLC22A24, PDS5B, POLQ, PHF3, EMB, WWP1, LYSMD3, YAE1, OR6C3, ARHGAP5, HBS1L, CENPQ, TRPM7, BPTF, N4BP2, AGL, PHIP, USP8, UPF2, ARFGEF1, KIAA1586, PLK4, SASS6, SNX2, METTL4, TET2, EPM2AIP1, UTP11, PBDC1, SKA3, EIF5B, TAOK1, PPP1R12A, ROCK1, WASHC4, MYCBP2, PTBP3, DCLRE1A, NIPBL, ANXA1, CHD1, YES1, LTN1, NHLRC2, BLTP1, PPIP5K2, CEP83, SNAPC3, CYCS, TTC3, SCOC, CRYBG3, CEP350, TAX1BP1, DCDC1, ZNF480, STEAP1, KIF15, POLK, PDC, ZFYVE16, SERPINB3, OR2L8, BZW1, ATF7IP, BLM, ODR4, NIPAL2, ARHGAP11A, WDR75, ZBTB33, DYNC2LI1, RANBP2, RBBP8, TRMT13, SPDYE6, PCM1, DAB1, DEFB131A, PRKCI, SMC5, TAF2, EIF5, NAA15, MCOLN3, CCDC88A, USP1, ESF1, PBK, RAD50, CDRT15L2, OR12D3, CWC22, CUL1, GALNT1, G2E3, PAPOLA, CLDND1, WDR17, SLMAP, OR5B21, OR2T27, FANCB, NPAT, MFN1, KIF14, RIF1, HOOK3, STXBP4, KRIT1, MS4A4A, ORC3, BRWD3, CHM, DDX18, VPS13A, PTPN13, MOB1B, MED13, CXCL11, ABCE1, HELLS, RPGRIP1L, EFCAB7, OR10R2, RB1CC1, PPIAL4F, IPO7, ASPM, NETO2, OR52N5, PRAMEF17, OR2F2, MMP12, SYCP2, RIOK1, HLTF, OR4F5, USP24, CDC42BPA, MANEA, TRIP11, BDP1, ATAD2, KIF5B, ZMPSTE24, RASA2, NPIPB15, OR10G8, OR4C46, ANLN, NBN, KNL1, ZMYM4, PDS5A, OR52E6, KIF23, MYSM1, TAF9B, EPRS1, SUZ12, EDEM3, OR1B1, TASOR2, TOP2A, SLK, ESCO1, TBL1XR1, IDE, U2SURP, DHX29, EEA1, PSMD3, XCL1, GOLGB1, POLR3G, OR14K1, RBL1, OSBPL8, PM20D2, DDIAS, OTOGL, USO1, ZNF654, ARSK, BLTP3B, LRRC49, ZFC3H1, GEN1, SETX, POLA1, PTAR1, CENPE, ROCK2, OR11H1, LIN7C, NUF2, CETN3, ASNSD1, INTS13, MNS1, CEBPZ, ZNF431, INO80D, RICTOR, PRPF40A, DSCC1, TBK1, RBBP6, UAP1, QSER1, SMG1, MRPL33, FMNL2, LNPK, RABL3, OR51L1, DDHD1, ZNF638, NOL11, KRR1, SGO1, SMC6, MCM8, OR2L5, CPOX, PRR9, WDR36, LCOR, ATAD5, CD1A, OR10K2, JMJD1C, CHML, DHX36, MT-ND6, DGKE, ZNF83, UBLCP1, SMCHD1, OR5B17, CEP295, IBTK, PRPF39, EHBP1, HMMR, TAS2R19, DDX60L, PIK3R1, DLGAP5, UFL1, TOP2B, SLC10A5, IPMK, AGPS, ZBTB41, LRRCC1, TMEM184C, CEP135, NOC3L, PIK3C2A, SDAD1, ALMS1, NLGN1, SGO2, SHOC2, BRCA2, CCP110, OR2J1, KIF20B, ANKRD12, BMPR2, FRYL, THOC1, OTUD6B, RFC1, DST, TAS2R9, KPNA3, ZDHHC6, SMC2, TRIM48, KPNA4, TMF1, MIS18BP1, CEP290, PIAS2, SLC39A6, OR5M1, OR6N2, TAF1D, PIAS1, ATG4C, TMTC3, KIF21A, TPR, KIAA0586, DENND4A, DYNC2H1, IFNA1, H3-5, CAMSAP2, FBXO30, KMT2C, SMC3
Column: cddis2017379x6.xlsx-Comparison_1_Genelist-Unnamed_13; cddis2017379x6.xlsx-Comparison_2_Genelist-Unnamed_13
Caption: Click here for additional data file

Paper: PMC5680566
